Paper: PMC9970872
Gene lists read by software from the paper's tables and supplementary files (Rummagene). Names were converted to human gene symbols, whatever the organism studied; row order is not kept.

Column: 43018_2022_508_MOESM2_ESM.xlsx-Table_S5-Supplementary_Table_S5_Primer_sequences_used_to_measure_mRNA_levels_of_beta-catenin_target_geens_and_housekeeping_genes
Caption: Details on inhibitors, blocking antibody and PGE2 reagents are provided in Supplementary Table **1**  Reagents and experimental conditions
Genes (9): ACTB, ASCL2, AXIN2, LEF1, MYC, NOTCH2, S100A6, SP5, UBC

Column: 43018_2022_508_MOESM3_ESM.xlsx-Fig_1b-Unnamed_2
Genes (61): ABL1, AKT1, AKT3, ARAF, ATM, BRAF, BTK, CDK5, CHEK2, CSNK2A1, DAPK3, DYRK2, EGFR, ERBB3, ERBB4, FGFR3, FGR, FYN, GSK3B, HCK, IKBKE, JAK1, JAK2, JAK3, LCK, LYN, MAP2K1, MAP2K2, MAP3K8, MAPK1, MAPK14, MAPK3, MAPK8, MAPK9, MAPKAPK2, MTOR, NUAK1, PAK1, PAK2, PDK1, PIM1, PIM2, PRKACA, PRKCA, PRKCB, PRKCD, PRKCE, PRKCZ, PRKD1, PTK6, RAF1, RET, RPS6KA1, RPS6KA3, RPS6KA5, RPS6KB1, SGK1, SRC, STK11, SYK, YES1

Column: 43018_2022_508_MOESM3_ESM.xlsx-Fig_5c-Unnamed_1
Genes (7): ASCL2, AXIN2, LEF1, MYC, NOTCH2, S100A6, SP5
